Paper: PMC8888573
Source: Rummagene, which extracts columns of genes from supplementary tables. Genes are given as human symbols even where the study used another organism, and not in the table's order.

Column: 41467_2022_28737_MOESM6_ESM.xlsx-Figure_1f-Unnamed_0
Genes (38): ACO1 ACO2 ALDOA ALDOC CS ENO1 ENO2 FH GAPDH GLS GLUL GPI HK1 HK2 IDH1 IDH2 LDHA LDHB MDH2 OGDH PDK1 PDK2 PDK3 PDP1 PDP2 PFKL PFKP PGAM1 PGK1 PKM SDHA SLC16A3 SLC1A5 SLC2A1 SLC2A3 SUCLG1 SUCLG2 TPI1
